Paper: PMC12541139
Source: Rummagene, which extracts columns of genes from supplementary tables. Genes are given as human symbols even where the study used another organism, and not in the table's order.

Column: PETR-29-e70212.nxml-TABLE_2-Second_anastomosis
Genes (5): CGA DHX9 LBR MYH9 TCFL5
